Paper: PMC3880477
Gene lists read by software from the paper's tables and supplementary files (Rummagene). Names were converted to human gene symbols, whatever the organism studied; row order is not kept.

Column: aps2013131a.nxml--MOC-1a
Caption: concentration of the active agent, and, as a consequence, hinder the efficacy of chemotherapy (**Table 1**)  Important genes involved in mechanisms of chemoresistance type 1 and 2 to antitumor drugsGeneABCB1ABCC1ABCC2ABCC3ABCC4ABCG2ATP7AATP7BLRP/MVP
Genes (6): SLC19A1, SLC22A1, SLC31A1, SLCO1A2, SLCO1B1, SLCO1B3

Column: aps2013131a.nxml--Unnamed_3
Genes (8): ABCB1, ABCC1, ABCC2, ABCC3, ABCC4, ABCG2, ATP7A, ATP7B
